Gene lists read by software from the paper's tables and supplementary files (Rummagene). Names were converted to human gene symbols, whatever the organism studied; row order is not kept.

Genes (20): IBSP, APCS, CCDC144A, DEFA3, UBE2E1, SLC6A17, SPP1, LGSN, HBA2, MLLT1, HBA1, FABP4, DACT2, MYH11, MAOB, SERPINA6, APP, COL11A1, HBD, SYT1
Column: 41388_2025_3511_MOESM1_ESM.pdf-0-Gene

Paper: PMC12436191
